Paper: PMC7589179
Source: Rummagene, which extracts columns of genes from supplementary tables. Genes are given as human symbols even where the study used another organism, and not in the table's order.

Column: ijms-21-07689.nxml--Molecule
Caption: mitochondria becomes very important in preventing heart disease, as representative studies have shown in **Table 1**  Summary of mitochondrial Ca2+ uptake studies related to cardiac activityATPaseRats cardiomyocytesMCUInducible cardiac-specific MCU KO miceCardiac-specific dominant-negative MCU overexpression micemPTPMICU1MICU2NCXVCP
Genes (6): VCP MCU TLX2 DNAH8 MICU2 MICU1
